Paper: PMC7723276
Source: Rummagene, which extracts columns of genes from supplementary tables. Genes are given as human symbols even where the study used another organism, and not in the table's order.

Column: LSA-2019-00540_TableS1.docx-0-Unnamed_0
Genes (9): SCAP BRD4 NPC1 BRD3 SREBF2 BRD2 GAPDH SREBF1 NPC2

Column: LSA-2019-00540_TableS3.docx-0-Antibody
Genes (6): BRD3 BRD4 GAPDH SREBF1 SREBF2 BRD2
